Paper: PMC6103745 (part 3 of 5)
Source: Rummagene, which extracts columns of genes from supplementary tables. Genes are given as human symbols even where the study used another organism, and not in the table's order.

Column: elife-37184-fig3-data1.xlsx-QKI_A3SS-Unnamed_1
Caption: spliced events compared to control cells that expressed hcRED (Figure 3—figure supplement 1A and **Figure 3—source datas 1**)  QKI rMATS splicing output
Genes (2356): PRKAR1A, PTMA, PRKAG1, ALKBH6, AKT1, DBN1, BTN3A1, KDM2A, SEC31A, PIGT, VEZF1, MRPL58, VPS13C, RBM39, HACD2, KIF23, MAGED2, WASHC4, CS, ZFYVE1, NCOR2, FUBP1, HNRNPR, ISOC2, MOCS2, TRAPPC13, EPS15L1, ACAD9, INTS14, ASB9, ELF1, EPN3, HSDL1, RPS6KA1, PSEN2, PIP5K1A, PCBP2, EFTUD2, CBR1, OTUD4, CAMSAP2, EPN1, ZUP1, NSUN3, CAPN3, TRIM41, ACSF3, DIP2A, ANXA8, MMS19, TAF6L, NCOA7, RELCH, BTN2A1, PDCD5, LARP4, WDR18, NDOR1, ALKBH8, ABCB7, TACC2, DNASE1, TMEM106C, ZNF559, PPP1R21, MAP2K7, NDUFAF6, DNAJC7, PLD2, CARS1, CYB5R1, YIF1B, TXNRD2, CDCA7L, CLK1, GATD1, NFKB2, SDAD1, GRINA, XRCC4, SFXN1, IDH3B, DDR1, CDK5RAP1, GALT, RMDN3, RPL22L1, IK, GBA2, TMX2, TROAP, PROM2, PRRG2, U2AF1L4, CCS, FASTKD3, IPO4, CKMT1B, BCKDK, MX1, IGF1R, RPS6KA4, CD63, NCAPD3, ATP6V0D1, COPS8, PCGF6, TCP1, LAMB1, NAGPA, TRIM5, SLC3A2, UBE2B, PPIL2, ABCC10, TANK, SLC15A4, PGD, PABPC4, MRPL42, SFXN3, PCNX4, B4GALT7, NOSIP, PRDM4, PABPC1L, PTGES2, SLC27A3, FLYWCH1, IMMT, RSL1D1, BSCL2, OSGEP, CCDC24, RRAS2, NIT2, ACY1, MANBA, BRF1, HELZ, SMYD2, PAAF1, TEX10, CSTPP1, DPH2, GSR, CEP57L1, ALDH3B1, SLC25A14, IGSF8, HCFC1, GMPPA, CCNB1, UNK, AKAP13, ATXN7L3, CHMP4A, KIF18B, CBY1, MRPL21, MOV10, COPB2, ZNF185, REXO1, FNBP1L, UGDH, ZNF276, INO80B, PPP2R5D, CLCC1, EI24, TM2D1, TCEA2, HSD17B4, MLST8, LMBRD1, SLTM, PLEKHG5, LSR, TSPAN14, PKMYT1, IRF7, NUBP2, ATIC, TSPAN17, INTS8, CD58, XAB2, KRI1, TGFA, NFRKB, MRS2, STX4, DCXR, NCLN, KNSTRN, ADCY6, PISD, DNAJC21, WNK1, SKIC8, WDR11, MCM8, TEFM, NUSAP1, GRN, MDM2, BTBD10, SLC37A3, MTSS1, PPP4R1, ARID1A, LRBA, EIF2A, EIF4G2, SYS1, TBC1D16, RHOT2, G6PD, COMMD4, DPAGT1, NUDT5, STX1A, SLC8B1, ARAP3, LRP6, RER1, ZFYVE21, PRRC2C, PCYT1A, DCAF11, BCL2L12, CHFR, DDB1, PHF3, UNC50, CLK3, SAMM50, NABP1, CMTM3, SUN1, ARFGAP1, ROS1, APBB1, SYTL1, B4GALT3, SARS2, GPS2, MAP7D1, CCDC14, COPE, ABCC3, ZNF598, ARF5, CLIP1, FCF1, DPP9, IAH1, DDX19A, RNF126, EIF3E, ALOX15B, DCAF5, DDX27, TERT, UGP2, DNMT1, NEU1, PLEKHH3, UCK1, GPATCH4, STIP1, E2F5, RPS16, TRMT44, SAAL1, TECR, GAS6, OAS1, QPCTL, SETDB1, ZNF268, PSMB6, TFPI2, UTP15, PHF12, EIF5A, USP36, TMEM161B, WDR45B, MASTL, ENDOV, EIF2B4, AURKB, CDK13, TM9SF1, DMPK, SMARCC2, CENPL, SERBP1, PHTF1, STAP2, AZI2, WDR48, NTHL1, ITPK1, STING1, CBX3, GTPBP3, TRAPPC11, ZMYM4, XYLT2, CHURC1, SLC26A6, ILK, TUT4, ELP2, TTLL5, SKIC3, ABLIM1, LYPLAL1, RSRP1, TCF12, CAPNS1, ITGB1BP1, MRPS11, ZNF561, PON2, GBA1, PHF1, WDR1, RPS15A, MCM4, MVD, FBXO38, CPSF4, SOD2, TIAL1, EFCAB7, CHD9, PRR5, MATCAP1, SLC35B1, FLNB, ERVK3-1, WDR91, NOP56, GGA3, RAB11A, CHEK2, PLXNB2, DOCK5, LY6E, TEX2, ASPH, CBS, UPF3A, NUDT4, BRWD1, AGFG1, SCAP, RNF220, ATAD2, KCNC4, LMAN2, PLEKHM1, TMEM39A, MKLN1, PSMD13, CCPG1, FKBP11, SLC5A6, COL7A1, ATP5MC3, WASHC2C, RAB3IP, ELOVL1, ATP5F1A, CELSR2, PTPN23, BCOR, MEIS3, MIEF1, DHX29, DGKA, TBC1D2, DNPEP, PHLDB3, PRR13, SLC6A15, GCLC, RPL30, BRD8, INTS7, INTS1, SH3TC1, ZC3H14, HDDC3, NEDD4, DUS1L, RASAL2, DENND10, NR2C2, HINT2, MPV17, ASH1L, FKBP1B, RARG, PAFAH1B1, ACTR6, NAA15, CROCC, YIPF5, MICAL1, MSH6, QTRT1, DAZAP1, SETD6, OST4, ATG4D, SPNS1, PRPF40B, PTOV1, RNF8, MTX2, PSPH, PRELID3B, PIN1, TGFB1I1, NIT1, SECTM1, AP1B1, TSPAN3, NPC1, ARHGEF1, DUOX1, TFDP2, GDI1, PAXX, HEATR3, UBAP2L, SLC30A5, UQCR11, ECI2, KANK1, ENOSF1, CAPN10, LTBP1, SP110, MYNN, EPS8L2, MAP4K4, PRMT5, ARHGAP5, PDLIM7, PTK2, BRCA1, KCNN4, ZC3HC1, EMC1, B4GALNT4, TSPAN31, GLOD4, NUP188, TRAPPC2L, CLPTM1L, FAM193B, RPS25, DONSON, NOP16, BACE1, STAT3, L3MBTL2, UROD, PLRG1, INO80E, PTCD3, OFD1, AP2A1, BTF3, TMEM161A, AKAP9, RAD9A, FDFT1, MUTYH, ALG9, TRPC4AP, USP33, PHKG2, COL12A1, SRSF11, CERS2, BCL7C, CCT3, FOSL1, SULF2, LTBR, ITGA2, SMC4, CEP76, LIMA1, DHRS1, JTB, BLTP2, CEP57, NUP205, NAXD, SENP2, MRPS18B, MARK2, PRIMPOL, BAZ2A, COBLL1, USP16, TALDO1, BAX, AKAP10, PICALM, TMEM184A, CENPW, RPUSD3, PHF21A, ERRFI1, NCKIPSD, PCYOX1L, RPS24, NEMF, TRIM37, RPL13A, VEGFB, PNPLA6, ZNF213, GALNT14, KIF2C, CACNB3, SLC38A10, RNF19B, TBC1D17, HMG20A, CLSPN, UNC45A, PDS5A, NUP88, PLD3, SFI1, MSTO1, DDX39B, EMC9, ZNF143, PSMC5, CENPO, PCGF3, TTC19, ZNF384, NOP2, SART1, YWHAZ, CLMB, RUVBL2, MYO19, SORT1, SMYD5, CAP1, EFNA4, RUSC1, RAD51C, ISYNA1, DENND11, PSMA6, RPL9, DERL1, TBPL1, SCYL1, HLA-C, FN1, ASPSCR1, FMR1, DDX42, PPP1R9B, SART3, NEURL4, FBXO21, DDX31, UTP4, SUPT20H, LETMD1, NCOA3, TRPM7, PALS1, CDC16, RETREG2, HNRNPK, MTRR, TMEM168, RBM3, ZDHHC6, RTTN, COG6, CIZ1, CPPED1, NUMB, RPS13, SRRM1, LUC7L, DIS3L, ACOT8, METTL5, STRADA, MCM2, CALD1, TCIRG1, TREX2, ERI2, KNTC1, ABCD4, BACC1, CCDC93, CASP1, RBFOX2, PPL, FTH1, MFF, KRT15, SHKBP1, COQ6, TINAGL1, GDI2, PITRM1, IFT122, HPS3, RAD54L, HOOK2, ATP13A2, CTBP2, SLC39A13, SSBP2, KHNYN, KTN1, ENTREP3, ZFP90, KIDINS220, PLCD3, ARHGAP17, TMEM126A, SIK3, CKAP2, OSBPL2, GSTZ1, ANKRD11, CHID1, PMF1, MTHFD1L, SNCG, NUP85, DBF4, HSP90AB1, TMEM208, NDUFAF5, RFC4, PRR4, SEC22C, ASNS, CSF1, RUVBL1, GORASP1, NUDCD2, SNX5, TMEM41B, ACAD8, VIM, RMP64, TSPAN5, ATG9A, SEL1L, CHD4, MAN2C1, ZBTB49, CUL2, RALGAPB, SNRPA1, ORC3, SLC11A2, FPGS, GSTK1, GSTT1, NACA, RBM23, SMARCAD1, SNTB2, PABPC1, EXOC1, DEF8, CARS2, PXMP4, APOBEC3B, PDAP1, KRT17, RINT1, RWDD4, GAA, BCR, PTMS, CRAT, CBX4, TERF2, NAP1L1, SAP130, PPWD1, DMTF1, ESYT1, LGALS3BP, HOMER3, TTK, PPP1R12A, MAP2K3, SERINC5, MNMIP1, CYB5A, DPP7, ANKRD54, ADA, UBA5, TRPT1, STAT2, IDH3A, HERPUD1, CDC37, TPM2, WDR26, FOLR3, DALRD3, TMEM94, GPANK1, SPG7, RGS12, SNX2, HMG20B, PPT2, SLBP, PPP6R2, WASHC3, METTL26, STARD3, KAT5, RC3H1, DCBLD1, GPI, DDX23, ACD, ZNF226, ARHGEF2, C1orf159, TNK2, ZDHHC20, FAAH, BRD9, LYPLA1, CHTF18, TACC3, RPL18, OTUB1, ZFAND1, BAG6, BLOC1S6, GALK1, ING4, METAP2, ZNF317, ZFAND2A, DDX46, PARP8, SIRAL1, WDR46, ATP6V0A1, NAB1, ZNHIT3, IL17RE, PDLIM5, RBM8A, EIF4B, PSAP, LLGL1, RCHY1, PES1, XRN1, BRD2, ARHGEF18, FKBP2, CENATAC, SEC14L2, FDPS, RNF121, TCN2, PRMT7, ABCA7, AOX1, RXRB, ATP13A1, CCAR1, FAM219B, HFE, SSR2, SELENOK, MRPL39, PBXIP1, MRPS2, CEP170, ATF7IP, FADS3, VPS54, PIF1, CPLANE1, LEMD2, BAP1, POLE, CC2D1A, SERF2, FST, ZNF714, ABCF1, OXNAD1, B9D1, VPS50, RASSF7, MARK3, DPH1, TRIM33, YTHDC1, OCEL1, CDC27, SLC30A6, PNPT1, FSTL1, RABGAP1L, CTDSP2, PTGR2, C17orf75, ARFGAP2, MKS1, PSMD1, GUCD1, CHD8, LGALSL, MANBAL, BRCC3, CLUH, NUP107, MTRF1L, SMG7, PDIA5, ADGRG1, UFSP2, HAX1, FOS, SPATA20, CCDC43, DENND2B, ABI2, GMPR2, TRAF7, PLSCR1, CRYZL1, PANK4, PWP1, CUX1, SFPQ, GIT1, NSUN5, PARN, ZNF326, FBXW5, PPIL3, GALK2, MARVELD1, FLNA, HLTF, AREL1, DDX55, DDHD2, GON4L, DYNC1I2, CAPZA2, ITCH, ARL6IP4, UXS1, NAA20, LRRC45, PRELID1, SBNO1, ARIH1, SCNN1A, ACTG1, RNF6, GPC1, POC5, ITSN1, ECD, PSMB3, UNG, ANKRD17, CNOT2, MED24, EXOC5, ATP5PO, TRAF3IP2, WDR41, SNF8, SPINT1, HGS, POLDIP3, SNAP23, RPL27A, PSMD2, HNRNPUL1, ELAC1, SEH1L, TOR1AIP1, RIC8A, XRCC3, ARL2, APBB2, RIOK3, YPEL3, ANP32A, CENPK, DCTN2, WEE1, ZBTB44, TNPO3, CCDC51, SLC66A1, PRRC2B, CD44, ACSL1, UBQLN4, TIA1, ANKRD13D, DDX54, CLASRP, RAVER1, MRPL11, AGK, PCSK9, EHMT2, IRX4, CHCHD6, DNAJB2, ERI3, RNASET2, PLAT, RNF31, SLC35H1, VPS37A, FXYD3, KIF20B, UBE2T, NME3, PABIR2, GPBP1, SH3BP4, IFRD2, RFC2, KRTCAP2, TSNAX, ANAPC15, IRAK1, GALE, HAUS7, CAAP1, HYOU1, TRMT2A, PPIE, ARL16, SUN2, GSAP, DNAJC10, PFAS, OSBPL8, LRPAP1, SBNO2, SEC24B, TBC1D23, INTU, APTX, SHC1, ZNF302, CENPT, GATB, RBM6, TNPO2, ZBED11, SRA1, PKD2, THOC1, XRCC5, GNL3, TMEM131L, FHOD1, SUMO1, DUT, FANCI, TRIT1, ATOSB, USP48, TLN1, SMTN, C14orf93, THADA, TEP1, MYL6, GLTP, PLEKHM2, AHCYL1, ANO9, GBE1, TTLL4, TRMT1, SHMT2, CRY1, ZDHHC16, CSTF2, RTRAF, CYTH2, LIMK1, ARHGDIA, DNAJC17, SRSF5, CNIH4, STRIP1, SIPA1L1, RPL3, AKAP8L, UBL4A, LYPD3, CPSF1, DCTN1, SUPT16H, TACC1, SECISBP2, SH3BP2, IFNGR1, MVP, SLC75A1, CNN2, SCPEP1, LSM14B, CAMKK2, FAM234A, VAMP4, NDFIP2, AARSD1, TRMT112, DHX38, RANBP10, APH1A, GUK1, ST3GAL4, CDCA5, TSLIG3C, RALGDS, RPS15, MRE11, GIGYF2, MRPL28, TMEM9, PDCD4, ZMIZ2, CCNC, EDF1, ASF1B, RABAC1, MLLT10, KCTD10, AMOTL2, RMDN1, CEP170B, TTC39B, TRA2B, TTC31, GADD45B, NT5C, SLC43A3, SLC25A39, TMEM179B, WDR83, RIN1, PPP4R3A, HMGN1, RPS18, MPPE1, CTU2, VPS51, MRPL22, CASC3, H2AZ1, RAET1G, POLD2, SRP68, FBXL6, DVL3, CLINT1, RFC1, DNAJA2, NIPA2, RECQL, UIMC1, REXO2, RBM42, UAP1, RPF2, ADSL, DTNBP1, MRPS34, AP1M2, CAPN1, ARHGEF19, POFUT2, SLC20A1, SNRPD1, TMEM147, MECR, AP5Z1, TNNT1, CALCOCO1, PHPT1, KMT5B, G3BP1, CTDNEP1, C5orf22, HEXA, RPS9, PMPCB, ZACN, SNRPN, COG4, PPFIA1, RUSF1, OGA, ECHDC2, XPO5, RTEL1, WDR44, KMT2A, SLIRP, MGRN1, CANX, FBLN1, REV1, TCOF1, MAPK8, RGL2, ARF4, DSN1, PDHA1, CPNE1, S100PBP, POLK, MGAT4B, PATJ, QKI, ILF3, DDX56, NELFE, WDR13, ARRDC1, DEDD, PLA2G15, ZZZ3, NSD2, KIZ, SEMA4B, CLOCK, GPAT4, SUGP1, TRIM28, FASTK, MPI, OGFOD2, ACADVL, SCAMP3, ZNF410, CMTM7, POGLUT1, DRAP1, VPS28, CDIP1, AFTPH, MICB, UBA52, UBR5, PRXL2B, CDC25A, AUP1, AP3D1, SFT2D1, LAMA1, HAUS2, ALG8, NKAPD1, CCNE1, NCAPG, IMPDH1, MTG1, MTFR1L, MTAP, PCED1A, SMIM26, FAT2, LONP1, HEATR6, FOXP1, ABHD11, COQ8A, CTDSP1, UBE2F, ADAT1, ARNT, BIRC5, BDP1, SRSF10, STX16, RECQL4, TKT, GTF2H3, MFGE8, TTC12, KLF4, MPDU1, PIK3R1, HDLBP, TP53I13, PSME2, GPR108, SH3BP5, SLC44A1, SPDL1, RSRC2, SHISA5, SLC35A2, HTRA2, FLII, ATP5MC2, EIF3I, LRRC28, OSGEPL1, ITFG1, TFPT, AMPD2, AIRIM, ALG1, STOML1, CNBP, SYMPK, SCARB1, SYNE2, SF3B2, METTL17, ERGIC2, PIH1D1, STUB1, GOLGA7, TPT1, RIOX2, REX1BD, TACO1, EBPL, MTM1, MON1B, TBL2, C6orf89, SLC25A37, TUBGCP2, LIG1, RAPGEF6, PBK, FOXRED1, PEX10, SEMA3F, GFUS, RANGRF, LTA4H, GALNT11, CTSA, HLA-A, SLC25A1, CXorf38, TRRAP, GATA3, MED6, TENT2, UBR2, IMPA1, RAP1GDS1, M6PR, TBC1D10A, DENND4B, RABGGTA, NELFCD, RBM7, HSPA8, UGCG, YARS2, P4HA2, HRAS, RPS3A, CAMK2G, STRADB, PLCG1, AMPD3, EOLA1, PEX5, SEC16A, RPP21, PIGH, TP53, TMEM62, SYVN1, DUS3L, POMZP3, MRPS22, NDUFV1, WDR45, TMEM116, PDXDC1, RC3H2, PLEKHB2, DCAF13, NF2, DOCK7, PTPN2, ERCC3, TJAP1, RRP7A, AKT2, SSR1, PLEKHN1, ADAM15, HEXD, TRMU, RAB5A, ADGRF1, CDKN3, THAP3, CARM1, TOE1, KRT6A, TELO2, PCM1, TSEN54, TMEM175, CYB561, PNKP, SLC37A2, THG1L, MRPS28, FECH, ZFYVE19, RICTOR, NDUFS7, ANKRD37, ZMYND11, DHPS, MTA1, DXO, GSTP1, TP53BP1, EARS2, EIF4A1, TOM1, LGALS8, TRIQK, PYCR3, NFKB1, SLC12A2, KLHDC4, DPH5, POLR3E, CSE1L, ST6GALNAC4, PPP1R7, VPS13D, SCAMP2, ZBTB17, TLE3, TONSL, GPX4, CDK18, GHDC, TRAPPC14, CCNQ, THOP1, FOXP4, PRP4K, ERI1, ATP2C1, CKAP5, UBR3, PIK3R2, SLC25A43, MTO1, HMGN2, WARS1, ULK3, CASP4, RCCD1, RAB40B, APRT, GIT2, PPP1R3E, FGD4, CXXC1, PMM1, MAP9, SIPA1L3, ESRRA, UBP1, IBTK, SLC4A11, ARHGAP1, TMEM134, LSM7, KANSL1, CEP97, SGSH, SHPRH, DHDDS, LITAF, RNPC3, RPLP0, TCF25, ENTPD6, ATXN3, ABI1, NCAPH2, ATG16L1, AP1G2, MIB2, PGAP2, RPL10A, EXO1, EWSR1, HIF1A, ZNF462, PAM16, HMMR, OPTN, CD151, FAM133B, EEF1A1, BCLAF1, CDCA3, PIGO, RPL4, PRSS8, COX11, SMPD1, HDAC11, TSC2, PTPRF, WAC, MOK, FDXR, PLEKHG3, PHF10, HDAC10, SLC6A9, EIF3D, ACAD10, RACK1, COMT, WDR75, GCC2, ATXN2L, CNTROB, PSMD9, ELMO3, RNF167, NPEPPS, RNF111, DYNC2LI1, ADAM19, ADCK5, SPPL2B, ESRP2, COPS2, RNF25, ADGRA3, RBBP8, CDK10, SENP1, SUPT7L, RNF138, CLDND1, SGSM3, LDLR, POLA2, NSMCE1, NFYC, GTF2A2, C2CD3, VEZT, GRAMD2B, MBIP, SLC35F2, NARF, ZNF106, SIL1, CBLL1, SPAG5, CWC25, EEF1D, KIF21A, NSFL1C, MOSPD3, ABCB9, CDK8, PCBP4, NAE1, DECR1, UCKL1, SERPINE2, MACROH2A1, NUF2, NDUFS4, ZNF544, SLC38A7, CRTC2, FAABTP, TSEN2, ATP5MF, ACSL4, POLG2, AP5S1, C1D, MRPL55, TFDP1, RNF216, SUMF2, ERGIC1, SCAF4, ANKHD1, EIF2B2, ACAD11, CENPA, HMBS, CCNDBP1, PLCD4, ALS2CL, USF2, SLC12A6, SAP30BP, SACK1A, PPP1R12C, PRPF3, BSDC1, OAZ1, WDR54, LAMTOR3, USF1, EFEMP1, NT5DC2, ZNG1A, CLPB, DNAJC4, BRD7, PKP4, FGFR2, NOLC1, ATP10D, RNF10, CD55, ATP6V1B2, PHB2, HNRNPC, RITA1, SRRT, FBXW2, FN3KRP, RCE1, PCNX2, SEC62, ZSCAN32, MANEAL, PCNX1, LAPTM4B, TFE3, RAD23A, NUP54, SLC22A5, TRIM26, KLC1, HTT, ECT2, IFI16, KDM1A, CEP95, SLC25A4, PSMB4, ABHD16A, CEP78, TRA2A, MATR3, NME6, PILRB, VARS2, ALDH7A1, JMJD1C, SYNRG, ZNF346, ZNF140, ILF2, GOLGA4, EXOSC8, RBBP7, GSPT1, WDR77, EIF4G1, RAN, ANKRD42, VPS26C, STAU1, PPM1J, TRAPPC12, SMIM19, IRF1, PPP2R1B, PGM3, TMBIM6, TMEM127, FAM135A, WWC1, LSG1, LEPROT, EML3, NKIRAS2, PUM1, FYRD1, TOPBP1, FZR1, CENPE, BCS1L, SLC12A9, METTL3, PRR14, BBS2, SAFB, MFSD11, CTNNAL1, POP4, GPS1, SMPD4, EDRF1, ROBO1, AP2B1, FAM3A, SRPK1, LNPK, PBRM1, SCRIB, PHF20L1, KDM1B, PCSK7, ATF6B, ATG16L2, TMEM107, EXD2, FAM76B, NPRL2, CENPM, NLRX1, DRG2, ZNF286A, PACSIN3, CDV3, PNPLA8, DMKN, METTL8, DDX11, METAP1, CNKSR1, COPS5, PSMA7, TPR, GATAD2A, CAPN7, PUS7, EXOSC2, PARP6, AAAS, ANAPC5, ACIN1, GTF3A, COX20, RRM1, ADH5, CPSF7, TMEM44, GCDH, STT3B, STAT6, PGM2, SYT8, VIPAS39, ELP4, UROS, ARHGDIB, DERL2, UBE2O, GTF2IRD1, PITPNM1, ALG12, SF1, SPAG9, XPO6, MFSD1, WDTC1, PORCN, FKBP8, RIPOR1, SRSF7, BEX3, BRPF1, POLD1, ORC2, NFKBIA, SLCO3A1, IKBKB, MSL3, EXOSC10, PDXK, PICK1, GSDMD, MCOLN1, CIC, LRRC75B, MAN1B1, SARAF, DAP3, KIAA0753, AZIN1, ALKBH1, NXF1, RNPEPL1, SIRT3, NOL8, PEX1, CYLD, ACADM, KATNA1, TRAP1, C1orf35, HLA-F, TAF1D, RARS1, KIF22, EIF3G, BDH2, TTC13, TMEM185A, IST1, SBF1, TGFBI, TCAIM, MBNL1, ZWINT, UBE2D3, GMFB, POLRMT, RPL7A, TUBGCP5, TUBB6, SORBS3, ANKFY1, VRK3, VAC14, TMEM259, RFXANK, TRIP12, TDRD3, ELAC2, XRCC6, NME1, RANBP3, NCOR1, AP2A2, DPF2, ALDH16A1, EPN2, TMEM54, CAST, DUS4L, COX4I1, SSH3, SLC2A8, GAK, FZD6, BCAP29, CCDC107, ZGPAT, UBXN1, TEDC1, FLOT1, DDX49, EIF5, RBMX, SLC25A10, NAPRT, PRPSAP2, CHERP, TASOR, ABCF3, ADCY3, HDGFL2, CHCHD7, DVL2, APPL2, USP19, PDCD6IP, PCID2, KANSL3, GAS2L1, LMBR1L, CHD3, MAPKBP1, PUSL1, BAIAP2, SCHIP1, PLOD3, PNPO, PKD1, UBR4, THOC2, CELF1, DPM1, TATDN3, LARP1, FAU, TNRC6A, MYCBP, DDIT3, MAP7D3, ZSWIM8, KANSL2, LONP2, SETD5, TRAF4, CYP2R1, SPCS2, BTN2A2, DCAF4, JMJD7-PLA2G4B, MR1, CLMP, ANKRD13A, BMAL1, SCRN2, AK1, PPP4C, OSBPL9, CSNK1D, DLST, BYSL, HM13, FSAF1, RMC1, ERGIC3, INO80D, PAM, PLPBP, RASSF4, IDH3G, MORN2, TCEAL3, CDADC1, ATAD3A, NASP, SAMD4A, GGCX, PACS1, TCTN1, PPHLN1, WRAP53, FOSL2, GTPBP2, ZW10, UCHL5, PRKCSH, RPL32, ZNF839, SC5D, SLC35F5, TOP1MT, NFE2L2, PSEN1, RNF181, MAN2B1, SECISBP2L, MED16, PSMC4, EIF4G3, CEP85, MORF4L2, CIAPIN1, RDH11, ZMYND8, TCF7L2, KATNB1, CCDC18, PRPF31, MMAB, DLG5, DECR2, STK25, SON, BLTP1, STRN4, KLC3, DPY19L3, CNDP2, MBD1, CCDC90B, BMP1, IL17RC, MAPK9, NCAPG2, LMO7, RPS2, PCYT2, ZNF692, HAUS4, FAM111A, EIF4A2, RAD54B, C3, STK38L, MUS81, FUS, RABL6, NUP214, PPAT, HIPK2, NAXE, BTRC, TARBP2, METTL15, IKZF5, SNX1, COPS3, VDAC2, USP5, EPHA1, PTPN6, RHBDF1, NIN, MRRF, LLGL2, MTA3, NEMP2, PHYKPL, TNFRSF25, RHBDF2, PARP2, KREMEN1, STK36, TUBGCP6, PPT1, TRAPPC4, PLIN3, MLPH, TNFRSF1A, TUBGCP4, PIEZO1, TMEM234, POLH, TNIP1, WSB1, AP2S1, SOAT1, NOC3L, RPS6KB1, CALM3, RAB8A, GCA, SACM1L, ODF2, GOSR2, CLK2, NME7, EIF4ENIF1, DERA, PTPRU, PDHB, STIL, CC2D1B, ERMARD, BABAM1, TSLIG1, DGKZ, STX5, SLC2A6, REPS1, PLAGL1, MKNK2, TRIM8, TMEM141, PGS1, PTGS2, CNOT3, UBE2S, R3HDM1, LYPLA2, KPNA6, WDR90, EIF3B, EMB, CREM, ATP5PB, WDR20, PCGF1, INPP5K, PLPP5, PTBP1, PIK3CB, TGFBR1, PSMA4, CARD19, MARF1, MECOM, FTSJ3, S100A4, TARS1, RPS6KB2, DICER1, GPSM2, DHX36, ZNF446, CCDC74B, ZC3H13, FAM53C, CCDC74A, MTFP1, ZC3H11A, XRCC1, GCAT, CCNF, ALKBH3, HECTD1, DNAJB5, GPAA1, URM1, OCIAD2, BCKDHA, CTSF, PFKL, ERBIN, PHF23, TOM1L1, RPAIN, PPOX, SLC52A2, MINK1, INTS11, DHCR7, GATD3, SURF1, ISG20, CDK5RAP3, MEIS2, UNC93B1, ELF2, PRKAG2, CERS5, GABPB1, RMND5B, VPS35L, KIFC3, C5orf63, ZFAND6, ANXA8L1, NOC2L, ENY2, ADPGK, RNH1, PPP3CB, NAT9, HYAL3, KLK8, SDHA, CDK16, ERCC2, MAP3K11, CHKB, SLC50A1, DGCR2, SKIC2, WDR47, BID, PSMC3IP, OXA1L, BZW2, RBM5, ZNF76, BCAM, CYP20A1, CFAP410, ARHGAP21, LRWD1, RAB34, SREK1, MET, MFSD2A, TMEM183A, C12orf75, APEH, DDX41, FIRRM, ICE2, CAPRIN2, DDX19B, NR2C1, NFE2L1, AFDN, KIRREL1, ARHGEF10, ARHGAP11A, PRR5-ARHGAP8, PPP4R2, SENP6, DTWD1, MYO9B, PTPRE, PPIG, NR1H2, HSF1, PLXNB1, DHRS7, DBNL, DDX18, KIF1B, HDAC7, COASY, NAP1L4, PTPRK, RBM26, MIGA2, PER1, PDSS1, LMNA, TCF3, UBA1, SORD, CFAP36, PHF6, TOP3B, ASNSD1, RCAN3, PSMA3, ZNF655, DLD, EGFL8, PAPOLA, CD320, CNTNAP3, WDR83OS, PAF1, MIB1, TRIM27, ALAD, N4BP2, KPNA2, PFN2, ODC1, ELOB, RIOK1, ST6GALNAC2, LAMTOR4, DDX39A, SDCBP, MPND, NAGK, CWF19L1, SMARCA4, DGUOK, SEC14L1, CTSH, ATP6V0B, PXN, IGF2BP2, VPS52, COG2, USP39, CCT5, ABHD5, AKR1B1, RPS6KA3, SLC25A13, ULK2, DCBLD2, PFKFB3, STXBP2, CCDC142, ANKZF1, USP21, GTF2H4, SDF4, ENAH, RYK, TBL3, TMBIM1, RPL14, METTL22, PQBP1, NET1, TPM1, COPA, CALM1, SNX13, CTNNB1, UBXN11, RNF123, FBXW9, CAMTA2, MCRS1, STX10, P4HB, ZFAND2B, ABLIM3, CD46, CIRBP, CSNK1G3, SNX14, NPTN, PSMB10, ROGDI, RTCA, SH3RF1, C21orf58, ST6GALNAC6, CHD2, TNPO1, UTP18, FTSJ1, ARTN, ABCB8, SLC25A36, MLF2, WRNIP1, EPHB2, XPNPEP1, TMCC1, PCMTD2, FRMD6, CNOT1, POLR2E, CACTIN, IRF3, DAZAP2, STK11, E2F6, BPHL, PHRF1, SPOPL, RAP1B, WHR1, COMMD3, PSME3, SH3PXD2B, ELAVL2, SH3BP1, ANK3, NR1H3, OGFOD1, CTTN, LRRC1, SIRT7, FBXO17, CAMK2D, CD276, HDHD2, GNAS, TNK1, SP100, YY1AP1, P3H1, CIP2A, NOL6, EFCAB11, CDIN1, TREM2, TMEM39B, MAPK14, VMP1, ZFYVE27, RAB40C, HEXB, TMEM132A, PFDN5, AMZ2, PPME1, ZDHHC17, CUEDC1, RELA, RPL13, CHORDC1, COQ8B, ATP5MC1, DDX5, RPS3, COMMD7, SMNDC1, PPP6R3, NADSYN1, SPHK1, TBCE, CENPV, ZNF24, RPE, CCNH, KRIT1, MMP28, GLYR1, NPAS2, GPX8, KDM5C, SEC24D, NOL12, BRD1, TAB3, SNRPB, YIPF3, TMEM120A, DCTN3, GPN3, OS9, TM7SF3, MLX, SHFL, PRPF39, KCTD9, NBN, MAEA, PPP1R16A, TPGS2, TIMM44, AVEN, SIRT6, DYNC1LI2, SH2D3A, NCSTN, CCNL2, C1R, RASA1, EFNA1, POGZ, ASCC2, ZDHHC13
